Paper: PMC2750112
Gene lists read by software from the paper's tables and supplementary files (Rummagene). Names were converted to human gene symbols, whatever the organism studied; row order is not kept.

Column: bcr2340.nxml--Unnamed_0
Genes (6): CHST3, CYP19A1, CYP1A1, CYP1B1, ESR1, ESR2
